Source: Rummagene, which extracts columns of genes from supplementary tables. Genes are given as human symbols even where the study used another organism, and not in the table's order.

Genes (45): ABCA1, ABCA10, ABCA12, ABCA13, ABCA2, ABCA3, ABCA4, ABCA5, ABCA6, ABCA7, ABCA8, ABCA9, ABCB1, ABCB10, ABCB11, ABCB4, ABCB5, ABCB6, ABCB7, ABCB8, ABCB9, ABCC1, ABCC10, ABCC11, ABCC12, ABCC2, ABCC3, ABCC4, ABCC5, ABCC6, ABCC8, ABCC9, ABCD1, ABCD2, ABCD3, ABCD4, ABCE1, ABCF1, ABCF2, ABCF3, ABCG1, ABCG2, ABCG4, ABCG5, ABCG8
Column: 439_2020_2150_MOESM5_ESM.xlsx-Sheet1-Gene
Caption: Supplementary Table 1: Overview of evolutionary constraint scores in the human ABC transporter family. o/e indicates the ratio of observed to expected variations. Values in brackets indicate the 90% confidence interval. pLI indicates the probability of being loss-of-function intolerant. Z scores indicate the deviation of observed counts from the expected variant number (XLSX 12 kb)

Genes (48): ABCA1, ABCA10, ABCA12, ABCA13, ABCA2, ABCA3, ABCA4, ABCA5, ABCA6, ABCA7, ABCA8, ABCA9, ABCB1, ABCB10, ABCB11, ABCB4, ABCB5, ABCB6, ABCB7, ABCB8, ABCB9, ABCC1, ABCC10, ABCC11, ABCC12, ABCC2, ABCC3, ABCC4, ABCC5, ABCC6, ABCC8, ABCC9, ABCD1, ABCD2, ABCD3, ABCD4, ABCE1, ABCF1, ABCF2, ABCF3, ABCG1, ABCG2, ABCG4, ABCG5, ABCG8, CFTR, TAP1, TAP2
Column: 439_2020_2150_MOESM7_ESM.xlsx-LoF_population-Genename
Caption: Supplementary Table 3: Overview of Mendelian disease associations and their respective mode of inheritance for all human ABC genes (XLSX 15 kb)

Paper: PMC7170817
